Paper: PMC12453973
Gene lists read by software from the paper's tables and supplementary files (Rummagene). Names were converted to human gene symbols, whatever the organism studied; row order is not kept.

Column: HSR2-8-e71279.nxml-Table_1-MT_isoform
Genes (7): MT1H, MT3, MT1M, MT2A, MT1X, MT1E, MT1G
